Source: Rummagene, which extracts columns of genes from supplementary tables. Genes are given as human symbols even where the study used another organism, and not in the table's order.

Genes (8): CNN3, FLNA, IQGAP1, NES, SLC4A1, SLC75A1, TTC13, VIM
Column: 40478_2022_1372_MOESM8_ESM.xlsx-markers-Differentially_expressed_proteins_identified_in_at_least_2_analyses_and_directionally_concordant
Caption: cycle (v3) kit with Paried End 150 bp reads with an average depth of 1371.**8**  Additional file 8: Sequencing metrics

Genes (24): ABAT, AK3, ALDH2, ALDH7A1, BTBD17, CNRIP1, DSCAML1, FBLL1, GNPTG, H2BC26, HAPLN1, IDI1, MACROH2A2, MUCL1, NT5C1A, NTM, PHYHIPL, PURA, PURG, SAXO6, SEZ6L, SPOCK3, SUSD5, VAT1L
Column: 40478_2022_1372_MOESM8_ESM.xlsx-markers-Unnamed_1
Caption: cycle (v3) kit with Paried End 150 bp reads with an average depth of 1371.**8**  Additional file 8: Sequencing metrics

Genes (11): BASP1, BLOC1S4, CCK, FXYD7, GNG3, LENG1, LY6H, PRNP, S100A1, SVIP, TSPAN7
Column: 40478_2022_1372_MOESM8_ESM.xlsx-markers-Unnamed_4
Caption: cycle (v3) kit with Paried End 150 bp reads with an average depth of 1371.**8**  Additional file 8: Sequencing metrics

Genes (24): ATRX, BRAF, CDKN2A, CDKN2B, CDKN2C, CIC, EGFR, FUBP1, H3-3A, H3-3B, H3C2, H3C3, IDH1, IDH2, MDM2, MET, NF1, NOTCH1, PIK3CA, PIK3R1, PTEN, RB1, TERT, TP53
Column: 40478_2022_1372_MOESM12_ESM.xlsx-Panel_Genes-Gene
Caption: Table S6. Comparison of DE genes between CIC LOF and missense mutant samples identified **12**  Additional file 12: Type I gene pathway analysis

Paper: PMC9080204
